Source: Rummagene, which extracts columns of genes from supplementary tables. Genes are given as human symbols even where the study used another organism, and not in the table's order.

Genes (8): KRT14, KRT18, KRT23, KRT27, KRT36, KRT4, KRT79, KRT9
Column: v1.xml-Table_2-Residue

Paper: PMC2787863
